Gene lists read by software from the paper's tables and supplementary files (Rummagene). Names were converted to human gene symbols, whatever the organism studied; row order is not kept.

Genes (1180): AAMP, AASDH, ABCA5, ABCC3, ABHD16A, ABI1, ACBD5, ACOD1, ACOT9, ACP3, ACSL1, ACTL8, ACTR6, ACVRL1, ADAMTS15, ADAR, ADGRE5, ADGRG5, ADI1, ADK, ADORA2B, AGO1, AGPAT3, AIRE, AKAP12, AKAP13, AKAP6, AKIRIN2, ALAS1, ALOX5, ALOX5AP, AMDHD1, AMOT, AMPD2, AMPD3, ANKRD13A, ANKRD22, ANKRD28, ANKRD42, ANKRD44, ANKRD50, APOA4, APOBEC3D, APOBEC3F, APOBEC3G, APOD, APOL1, APOL2, APOL3, APOL4, APOL6, APPL2, ARAP2, ARHGAP20, ARHGAP26, ARHGDIB, ARHGEF9, ARID5A, ARL3, ARMC12, ARRDC3, ASGR2, ASPHD2, ATF5, ATG3, ATG7, ATG9A, ATP13A2, ATP2B4, ATP6V0D2, ATP6V1A, ATP8B4, ATPSCKMT, ATXN7, AUH, B4GALT5, BACH1, BAIAP2, BATF2, BATF3, BAZ1A, BAZ2A, BBX, BCAR3, BCL2A1, BCL2L11, BHLHE40, BLK, BLNK, BLVRA, BMAL1, BMAL2, BMERB1, BMP2, BNIP3, BNIP3L, BRD8, BRIP1, BST2, BTK, BTN2A2, BTN3A1, BTN3A3, C16orf54, C17orf58, C1GALT1C1, C1S, C1orf21, C21orf91, C3orf38, C5AR1, C5orf15, CA2, CAB39L, CALCOCO2, CALHM6, CALML4, CAMK1, CAMK1D, CAMK1G, CAMK2D, CARD16, CASP1, CASP10, CASP3, CASP4, CASP5, CASP7, CBR3, CCDC149, CCDC50, CCL13, CCL2, CCL22, CCL24, CCL3L3, CCL4, CCL7, CCL8, CCNA1, CCND1, CCNL1, CCNYL1, CCR1, CCR5, CCRL2, CCSER2, CD163L1, CD180, CD1A, CD1C, CD1E, CD226, CD274, CD28, CD300C, CD300LB, CD38, CD40, CD47, CD72, CD80, CD82, CD86, CD9, CD93, CDC42SE2, CDCP1, CDK5, CDKL1, CDKN2B, CEACAM1, CELF2, CEP128, CEP164, CEP43, CEP57L1, CERK, CERS6, CFAP36, CFH, CGAS, CH25H, CHD1, CHST15, CHST7, CIDEC, CIITA, CKAP2L, CLDN23, CLEC10A, CLEC2B, CLEC4A, CLEC5A, CLIP3, CMPK2, CMTM4, CMTR1, CNDP2, CNTLN, COL8A2, COQ10B, CORO1A, CPAMD8, CPLANE1, CPNE8, CPSF4, CPT1C, CRABP2, CRAT, CREB3L2, CREM, CRHBP, CRIM1, CRLF3, CSF2RA, CSF2RB, CSRP1, CTBP2, CTLA4, CTNNAL1, CTNNBL1, CTPS2, CTSO, CUL1, CXCL1, CXCL10, CXCL11, CXCL5, CXCL9, CXCR4, CXXC5, CXorf38, CYB5R1, CYB5R4, CYBC1, CYLD, CYP1B1, CYP27A1, CYP2S1, CYREN, CYSLTR2, DAB2, DAPK1, DAPP1, DCLK2, DDHD1, DDX21, DDX23, DDX60, DDX60L, DECR1, DEK, DENND11, DENND1A, DENND1B, DENND2D, DENND5A, DESI1, DEXI, DHCR24, DHRS11, DHX58, DIPK1A, DKK2, DLAT, DLX3, DNAI3, DNAJA1, DNAJC1, DNAJC13, DNAJC18, DNASE2B, DNPEP, DOCK4, DOCK8, DOP1A, DPH3, DRAM1, DSE, DTX3L, DUSP2, DUSP7, DYNLT1, DYRK2, EAF1, EDEM1, EDN1, EED, EEIG1, EFNB1, EFR3A, EGR3, EHD3, EIF2AK2, EIF2S1, EIF5A, ELAVL4, ELF4, ELFN1, ELK1, EMP1, ENC1, ENDOD1, EPB41L1, EPSTI1, ERAP1, ERCC2, ERI1, ERLIN1, ERP27, ERP44, ETV7, EXOSC5, EYA2, EZH2, F3, FADS1, FAM111A, FAM131B, FAM135A, FAM13A, FAM20A, FAM241A, FAM89A, FAM8A1, FANCA, FARP2, FAS, FBXL5, FBXO16, FBXO30, FBXO32, FBXO6, FBXO7, FEM1C, FEZ1, FFAR1, FGD2, FGL2, FHL3, FLCN, FLT1, FMNL2, FNBP1, FOS, FOXN2, FOXO3, FPR1, FPR2, FRK, FRMD4A, FRRS1, FSCN1, FUZ, FYB1, FYCO1, FYN, FZD3, G3BP2, GABRB2, GADD45B, GAL3ST4, GAREM1, GART, GAS2L3, GASK1B, GBP1, GBP2, GBP3, GBP4, GBP5, GBP6, GCC2, GCH1, GCNT1, GDI2, GDPD5, GFOD1, GFRA2, GGCX, GIMAP4, GIMAP6, GIMAP7, GIMAP8, GIPC3, GLCCI1, GLCE, GLRX, GLRX5, GLS, GLUL, GMPR, GNA13, GNB4, GNG2, GOLPH3L, GOPC, GPATCH1, GPBAR1, GPC4, GPD1, GPD2, GPR141, GPR183, GPR34, GPR35, GPR82, GPR84, GRAMD4, GREM1, GRIN3A, GSAP, GSDMD, GTPBP1, GUCY1A1, H1-4, H1-5, H2AC11, H2AC17, H4C3, H4C5, HAMP, HAPLN3, HCAR2, HCAR3, HECTD1, HEG1, HERC2, HERC5, HERC6, HERPUD1, HESX1, HGF, HIVEP2, HK3, HLA-DOA, HLA-DQB1, HLA-E, HLA-F, HMGCR, HMGN5, HMOX1, HMX2, HNRNPR, HOMER1, HOXA3, HOXC12, HPCAL1, HPGDS, HRH2, HS2ST1, HS3ST2, HSBP1L1, HSD11B1, HTR2B, ICAM1, ID3, IDO1, IER3, IFI16, IFI27, IFI35, IFI44, IFI44L, IFIH1, IFIT1, IFIT2, IFIT3, IFIT5, IFITM1, IFITM2, IFNAR2, IFNGR1, IFRD1, IFT122, IFTAP, IGF2R, IGFBP4, IKBKE, IL10RA, IL12RB1, IL15, IL15RA, IL18BP, IL27RA, IL2RA, IL31RA, IL32, IL3RA, IL6, IL7R, ILK, INA, INHBA, INPP5A, INSIG1, INSIG2, IRF1, IRF2, IRF5, IRF7, IRF8, IRF9, ISG15, ISG20, ISOC1, ITGAE, ITGB3, ITGB8, ITPRIPL2, JADE2, JAK2, JAK3, JUND, JUP, KARS1, KAT2A, KCNH6, KCNIP3, KCNJ2, KCTD5, KDM1B, KDM2B, KDSR, KIAA0040, KIF1C, KITLG, KLF3, KLF6, KREMEN1, KRTAP22-1, KYNU, LACTB, LAMP3, LAP3, LARP4B, LCP2, LEO1, LGALS14, LGR4, LHFPL5, LILRB1, LILRB2, LILRB3, LIMK2, LMNB1, LMTK2, LONRF1, LPCAT2, LPCAT3, LPGAT1, LPIN2, LPL, LRRC39, LRRK2, LTBR, LY6G5C, LYN, LYSMD2, LZTFL1, MAF, MAFB, MAFF, MAML2, MAN2A1, MAP3K12, MAPK13, MARCKS, MARVELD1, MATK, MAX, MBNL2, MBOAT1, MCC, MCL1, MCM4, MCM6, MCM7, MCOLN2, MCTP1, MCUB, ME2, MEF2D, MERTK, METTL4, MGLL, MICB, MICU1, MIIP, MKRN1, MLKL, MMAA, MMD, MMP9, MNDA, MOCS1, MOSPD1, MOV10, MPEG1, MPI, MPV17L, MREG, MRPL32, MRPS27, MRPS6, MSH2, MSR1, MSRB1, MT1A, MT1B, MT2A, MT4, MTHFD2, MTRF1, MTSS1, MVP, MX1, MX2, MXI1, MYADM, MYBPH, MYCL, MYD88, MYOF, N4BP2L1, NAA20, NAAA, NABP1, NADK2, NAF1, NAMPT, NAPA, NASP, NAV1, NCAPH, NCOA1, NCOR2, NDRG2, NDUFB9, NECAP2, NECTIN2, NEK6, NEMP1, NETO2, NFIX, NFU1, NIBAN2, NINJ1, NINJ2, NISCH, NKX3-2, NMI, NOD2, NOL4L, NPC1, NQO1, NRN1, NRP1, NRP2, NT5C3A, NT5DC2, NUAK1, NUB1, NUBP1, NUDCD1, NUP160, NXPH1, OAS1, OAS2, OAS3, OASL, OAZ2, OCSTAMP, ODC1, OGFR, OLFML2B, OLR1, OPHN1, OPN3, OPTN, OR2D2, OR2F2, OR52N1, OR8G5, OSBPL6, OSGIN1, OTUD1, OTUD3, OTUD4, P2RX7, P2RY13, P2RY14, P2RY6, P3H2, PAG1, PAK1, PANX1, PAQR5, PAQR8, PARM1, PARP10, PARP11, PARP12, PARP14, PARP9, PCDH1, PCDH8, PCGF5, PCNX1, PCYT1A, PDCD1LG2, PDCD4, PDE3B, PDE4B, PDGFC, PDGFRL, PDK2, PDK4, PELP1, PEX5, PFAS, PFKP, PHACTR1, PHLDA1, PHLPP1, PI4K2B, PIH1D1, PIK3R3, PIM1, PITPNA, PKIG, PLA2G4A, PLA2G4C, PLAAT2, PLAAT3, PLAAT4, PLAGL1, PLAU, PLB1, PLD1, PLEK, PLEKHA1, PLEKHG6, PLEKHO1, PLIN2, PLPP1, PLPP3, PLPP4, PLSCR1, PLXNA1, PLXND1, PMAIP1, PML, PMP22, PNPLA3, PNPLA6, PODXL, POFUT3, POGLUT3, POLB, POLR3D, POMP, PORCN, PPA1, PPARG, PPM1B, PPP2R2A, PPP2R3A, PPP5C, PREPL, PRKACB, PRKCH, PRPF19, PRPS1, PRPS2, PRR21, PRR5, PRR5L, PRRG4, PRXL2A, PSMA2, PSMA3, PSMA4, PSMA5, PSMB10, PSMB2, PSMB3, PSMB4, PSMB7, PSMB8, PSMB9, PSME2, PSME4, PSTPIP2, PTGS1, PTK2B, PTPA, PTPN1, PTPRC, PURB, PXDC1, PXK, PYHIN1, RAB10, RAB12, RAB18, RAB24, RAB2B, RAB39A, RAB3IL1, RAB42, RAB5IF, RAB8A, RAD51D, RAD9A, RALA, RALB, RALGDS, RAPGEF2, RASGRP3, RBCK1, RBM44, RBMS1, RCBTB2, RCN1, RDH10, RDM1, RECQL4, REEP4, RELA, RELB, RERE, RFC4, RFK, RFLNB, RFX5, RGCC, RGS2, RHBDD1, RHBDF2, RHOBTB3, RHOQ, RHOU, RIC1, RIGI, RIPK1, RIPK2, RITA1, RMC1, RMDN3, RNF114, RNF115, RNF125, RNF144B, RNF149, RNF181, RNF19B, RNF2, RNF213, RNF214, RNF215, RNF217, RNF31, RPA1, RPGR, RPS3, RPS6KA5, RPS6KC1, RRAGC, RRM2, RSAD2, RSPO3, RSU1, RTN4R, RUBCN, RUNX3, RXRA, RXRB, S100A10, S100A8, S1PR1, SAMD9, SAMD9L, SASH1, SAT1, SAXO4, SBNO2, SCARF1, SCGB2B2, SCIMP, SCIN, SCYL2, SCYL3, SDC2, SDC3, SDE2, SDHAF3, SECTM1, SEMA3A, SEMA4D, SEMA6B, SEMA7A, SEPTIN4, SERINC4, SERINC5, SERPINB1, SERPINB9, SERPING1, SESN1, SFMBT2, SFT2D2, SFXN2, SH3BP2, SH3PXD2B, SH3RF1, SHFL, SHISA5, SHMT1, SIDT2, SIGLEC1, SIGLEC10, SIGLEC9, SIPA1L1, SIRPB2, SLAMF7, SLAMF8, SLC10A1, SLC12A7, SLC15A2, SLC16A10, SLC19A1, SLC1A5, SLC23A2, SLC25A22, SLC25A24, SLC25A30, SLC26A6, SLC27A1, SLC29A1, SLC2A1, SLC2A13, SLC30A7, SLC31A2, SLC35H1, SLC36A1, SLC37A1, SLC37A2, SLC39A7, SLC46A1, SLC48A1, SLC6A12, SLC6A6, SLC6A7, SLC71A1, SLC71A2, SLC7A11, SLC8A1, SLFN11, SLFN5, SMCHD1, SMCO4, SMPD1, SNX10, SNX16, SNX20, SNX6, SNX7, SOBP, SOCS1, SOCS2, SOCS3, SOD2, SOS1, SP100, SP110, SP140, SP140L, SPAG16, SPART, SPATA7, SPECC1, SPINT1, SPPL2A, SPR, SPRY1, SPTLC2, SREBF1, SRF, SRGAP1, SRI, SRP54, ST3GAL5, STAC, STAMBPL1, STAP1, STARD5, STAT1, STAT2, STAT3, STAT4, STEAP3, STEAP4, STEEP1, STIM2, STING1, STMN1, STOM, STX11, STXBP1, STXBP6, SUB1, SUCNR1, SYPL2, SYT1, TAGAP, TANK, TAP1, TAP2, TASL, TBC1D31, TBC1D8, TBCA, TDRD7, TECTA, TENT4A, TESK1, TEX264, TFEC, TGFB1, THRA, TIA1, TIAM2, TIFA, TIMM21, TIPE1, TIPE3, TIPRL, TLCD5, TLE1, TLE3, TLNRD1, TLR1, TLR3, TLR4, TLR5, TLR7, TLR8, TM6SF1, TMA16, TMC8, TMEM106A, TMEM109, TMEM126B, TMEM131, TMEM140, TMEM144, TMEM150A, TMEM158, TMEM165, TMEM217, TMEM223, TMEM229B, TMEM268, TMEM37, TMEM62, TMEM97, TMIGD3, TMOD2, TMPO, TMPRSS7, TMT1A, TMX1, TNF, TNFAIP2, TNFAIP8, TNFRSF10D, TNFRSF11A, TNFRSF14, TNFRSF21, TNFSF10, TNFSF13B, TNFSF14, TNFSF15, TNKS2, TOB1, TOP1, TOX4, TPCN1, TPMT, TPRA1, TPST2, TRAFD1, TRAM2, TRANK1, TRAT1, TRIM14, TRIM21, TRIM22, TRIM25, TRIM26, TRIM54, TRIP11, TRIP4, TRPS1, TSC22D3, TSEN34, TSPAN13, TSPYL2, TTC7B, TTLL4, TTR, TTYH2, TUBA8, TUBGCP5, TUT7, TXNRD1, TYMP, UBD, UBE2A, UBE2L6, UBE2Z, UBE4B, UBP1, UBR1, UNC13D, USP15, USP18, USP2, USP25, USP42, USP6NL, UST, UTP6, UTRN, VAMP5, VAMP8, VCAM1, VCPIP1, VDR, VIPR1, VOPP1, VPS13C, VPS9D1, VRK2, VWA5A, WARS1, WDFY2, WDR55, WDR91, WSB1, WTIP, WWC3, WWP1, XAF1, XKR8, XPC, XPNPEP1, XPO6, XRN1, XYLT1, YPEL3, YTHDC2, ZC3H12A, ZC3H3, ZC3HAV1L, ZDHHC18, ZFP36, ZFP69B, ZHX2, ZMIZ1, ZNF253, ZNF267, ZNF366, ZNF382, ZNF543, ZNF561, ZNFX1, ZNRF2, ZW10
Column: 41380_2023_2166_MOESM2_ESM.xlsx-IFNgamma_High-SYMBOL

Genes (354): ACOD1, ACSL1, ADA, ADGRG5, AKAP6, ALAS1, AMDHD1, ANKRD13A, ANKRD22, APOBEC3D, APOBEC3F, APOBEC3G, APOL1, APOL2, APOL3, APOL4, APOL6, ASPHD2, ATF5, ATP13A2, ATP6V0D2, ATXN7, B4GALT5, BATF2, BATF3, BAZ1A, BCL2A1, BRIP1, BTN2A2, BTN3A1, C5orf15, CALCOCO2, CALHM6, CAMK2D, CASP1, CASP4, CASP7, CCDC50, CCL1, CCL2, CCL24, CCL7, CCL8, CCND1, CD180, CD1A, CD274, CD28, CD38, CD40, CD47, CD72, CDC42SE2, CEP128, CERS6, CH25H, CIITA, CLEC2B, CLEC5A, CMPK2, CTBP2, CUL1, CXCL10, CXCL11, CXCL9, CXCR4, CYLD, CYP1B1, CYP2S1, DAPP1, DDX60, DDX60L, DEK, DESI1, DEXI, DHX58, DKK2, DNAJC13, DNPEP, DSE, DTX3L, DYNLT1, EAF1, EDN1, EIF2AK2, ELAVL4, EPSTI1, ETV7, FAM111A, FAM219B, FAM241A, FARP2, FBXO6, FEZ1, FGL2, FMNL2, FNBP1, FOXN2, FPR1, FRK, FSCN1, FYB1, GABRB2, GAREM1, GAS2L3, GASK1B, GBP1, GBP2, GBP3, GBP4, GBP5, GBP6, GCH1, GCNT1, GFRA2, GIMAP4, GIMAP6, GIMAP7, GIMAP8, GMPR, GNA13, GNG2, GPR183, GPR34, GRIN3A, H1-4, HAMP, HAPLN3, HCAR3, HEG1, HERC5, HERC6, HIVEP2, HLA-DOA, HLA-E, HLA-F, HSBP1L1, HVCN1, IDO1, IFI35, IFI44, IFI44L, IFIH1, IFIT1, IFIT2, IFIT3, IFIT5, IFITM1, IFNGR1, IGF2R, IL10RA, IL12RB1, IL15, IL15RA, IL17RC, IL32, IL3RA, IL6, IL7R, INHBA, IRF1, IRF7, IRF9, ISG15, ISOC1, ITGA9, ITPRIPL2, JAK2, KARS1, KLHL41, KREMEN1, LAMP3, LAP3, LIMK2, LMNB1, LPIN2, LRRC39, LRRK2, LYN, LYPD1, LYSMD2, MCUB, MMAA, MNDA, MT1A, MT1B, MT2A, MTSS1, MVP, MX1, MX2, MYADM, MYOF, NAMPT, NFIX, NINJ2, NMI, NOG, NRN1, NT5C3A, NUB1, OAS1, OAS2, OAS3, OGFR, OLFML3, OLR1, OPTN, OR2D2, OR8G5, OSBPL6, P2RX7, P2RY13, P2RY14, P2RY6, P3H2, PAK1, PANX1, PARM1, PARP10, PARP14, PARP9, PCDHB8, PDCD1LG2, PDE4B, PFKP, PIK3R3, PIM1, PLA2G4A, PLA2G4C, PLAAT4, PLEK, PLEKHG6, PLEKHO1, PLPP4, PLSCR1, PML, POLB, POMP, PSMA2, PSMA4, PSMB10, PSMB8, PSMB9, PSME2, PTPRF, PYHIN1, RBCK1, RCN1, RDM1, REEP4, RFLNB, RHOBTB3, RIGI, RNF149, RNF19B, RNF213, RNF31, RPS6KA5, RSAD2, S100A10, S1PR1, SAMD14, SAMD9, SAMD9L, SCIMP, SDC3, SECTM1, SEMA3A, SEMA4D, SEMA6B, SEPTIN4, SERPINB9, SERPING1, SFT2D2, SIDT2, SIGLEC10, SLAMF7, SLC25A22, SLC29A1, SLC31A2, SLC37A1, SLC48A1, SLC6A12, SLC7A11, SMCO4, SNX10, SOCS1, SOS1, SP110, SP140, SP140L, SPATA7, SRI, SSBP2, STAMBPL1, STAT1, STAT2, STAT3, STAT4, STMN1, STX11, SUCNR1, SYT1, TAGAP, TAP1, TAP2, TIFA, TLR1, TLR3, TLR8, TMEM109, TMEM140, TMEM158, TMEM229B, TMEM37, TMEM45B, TMEM97, TNF, TNFAIP2, TNFRSF10D, TNFRSF14, TNFRSF21, TNFSF10, TNFSF13B, TRAFD1, TRAM2, TRANK1, TRIM14, TRIM21, TRIM22, TRIM26, TRIM5, TRIP4, TSPAN13, TUBB4A, TYMP, UBD, UBE2L6, UBE2Z, USP18, USP33, VAMP5, VCPIP1, VPS13C, VRK2, WARS1, XAF1, XPO6, XRN1, XYLT1, ZHX2, ZNFX1, ZNRF2
Column: 41380_2023_2166_MOESM2_ESM.xlsx-IFNgamma_Low-SYMBOL

Genes (250): ACO1, ACOT9, ADAR, ADM, AGAP6, APOBEC3D, APOBEC3F, APOBEC3G, APOL1, APOL2, APOL6, ARHGAP21, ARMC12, ATF3, ATF5, ATPSCKMT, AXL, B4GALT5, BATF2, BAZ1A, BLZF1, BST2, BTN3A1, CALCOCO2, CARD16, CASP1, CASP10, CASP7, CBR1, CCL7, CCL8, CCNA1, CD1A, CD274, CD2AP, CD47, CEP128, CFAP36, CGAS, CLIC3, CMPK2, CMTR1, CNP, CSRP1, CXCL10, CXCL11, CYLD, DCLK2, DCTN1, DDX60, DDX60L, DHX58, DNAJA1, DTX3L, DYNLT1, EIF2AK2, ELF5, EPHB2, EPSTI1, ETV7, EXOSC9, FAM111A, FBXO6, FRMD3, GAREM1, GBP1, GBP2, GBP3, GBP4, GIMAP4, GMPR, GNB4, GPR180, GPRC5D, GTPBP1, GTPBP2, H1-4, H4C5, HEG1, HELZ2, HERC5, HERC6, HESX1, HIVEP2, HK3, HMGCR, HOXA3, IFI16, IFI27, IFI35, IFI44, IFI44L, IFI6, IFIH1, IFIT1, IFIT2, IFIT3, IFIT5, IFITM1, IFITM2, IL15RA, IL32, IRF1, IRF7, IRF9, ISG15, ISG20, JADE2, JAK2, JUP, KLHL41, LAMP3, LAP3, LY6E, LYSMD2, MASTL, MCOLN2, MCUB, MFN1, MLKL, MNDA, MOV10, MT1A, MT1B, MT2A, MX1, MX2, MYD88, N4BP1, NADK, NAMPT, NCOA7, NDUFB9, NEXN, NKAIN1, NMI, NT5C3A, NUB1, NUPR1, OAS1, OAS2, OAS3, OASL, OCSTAMP, OGFR, OGFRL1, OR2D2, OR6K2, OR8G5, OR8S1, PARP10, PARP12, PARP14, PARP9, PDGFRL, PHACTR4, PI4K2B, PLSCR1, PML, PNPT1, PPM1K, PSMA4, PSMB8, PSMB9, RABGAP1L, RAD9A, RBCK1, RBM43, RDM1, RERE, RFLNB, RICTOR, RIGI, RIPK1, RNF213, RNF31, RSAD2, RTCB, RTP4, RUBCN, RUNDC3A, RUNX3, SAMD9, SAMD9L, SAT1, SCIMP, SECTM1, SHFL, SHOX2, SIDT2, SIGLEC1, SLC16A10, SLC20A1, SLC25A35, SLC31A2, SLC38A5, SLFN5, SMCHD1, SP100, SP110, SP140, SP140L, SPATS2L, SPTLC2, STAP1, STAT1, STAT2, TAAR9, TAP1, TAP2, TDRD7, TECTA, TENT4A, TENT5A, TFEC, TIAM2, TIMM10, TLR3, TMEM123, TMEM140, TMEM229B, TMEM268, TMEM42, TMEM62, TNFSF10, TNFSF13B, TOR1B, TRAFD1, TRANK1, TRIM14, TRIM21, TRIM22, TRIM25, TRIM5, TSPAN13, TSPYL2, TYMP, UBA7, UBE2L6, UNC93B1, USP18, WARS1, WASHC4, XAF1, XPO6, XRN1, YPEL3, ZCCHC2, ZNF107, ZNFX1
Column: 41380_2023_2166_MOESM2_ESM.xlsx-IFNlamda1_High-SYMBOL

Paper: PMC11041692 (part 3 of 3)
